Source: Rummagene, which extracts columns of genes from supplementary tables. Genes are given as human symbols even where the study used another organism, and not in the table's order.

Genes (6): OR56A1, CEP126, RP1, MMP12, BIRC2, OR11L1
Column: evae115.nxml-Table_1-Gene

Paper: PMC11157460
